Paper: PMC9102922
Gene lists read by software from the paper's tables and supplementary files (Rummagene). Names were converted to human gene symbols, whatever the organism studied; row order is not kept.

Column: 12967_2022_Article_3427.nxml--Regulator
Caption: m5C methylation of human RNA is mainly catalyzed by the NOL**1**  Molecular mechanisms and cellular function of m5C enzymesNSUN1/NOP2NSUN2NSUN3NSUN4NSUN5NSUN6NSUN7DNMT2
Genes (7): NSUN2 NSUN3 NSUN4 NSUN5 NSUN6 NSUN7 TRDMT1
